Paper: PMC8414076
Source: Rummagene, which extracts columns of genes from supplementary tables. Genes are given as human symbols even where the study used another organism, and not in the table's order.

Column: ijn-16-5937.nxml--Formula_Code
Caption: Data in **Table 2**  Formulations and CQAs Values of CTX-Loaded NPs as Claimed by 23 Full Factorial DesignXAF1F2F3F4F5F6F7F8
Genes (6): ATP5PF, F2, F3, F5, F7, F8
